Gene lists read by software from the paper's tables and supplementary files (Rummagene). Names were converted to human gene symbols, whatever the organism studied; row order is not kept.

Genes (11): ALDOA ALDOC ENO1 ENO2 GAPDH GPI PFKFB3 PFKFB4 PFKP PGK1 TPI1
Column: CTM2-11-e612-s001.docx-2-Coexpressed_Glycolytic_Genes
Caption: difference was observed among metabolic subtypes for the mPD‐L1med group (Figure 1C and Table **S4**)  SUPPORTING INFORMATION  Click here for additional data file

Genes (10): ALDOA ALDOC ENO1 ENO2 GAPDH GPI PFKFB4 PFKP PGK1 TPI1
Column: CTM2-11-e612-s001.docx-2-Coexpressed_Glycolytic_Genes_1
Caption: difference was observed among metabolic subtypes for the mPD‐L1med group (Figure 1C and Table **S4**)  SUPPORTING INFORMATION  Click here for additional data file

Genes (10): ALDOA ENO1 ENO2 GAPDH GPI PFKFB4 PFKL PFKP PGK1 TPI1
Column: CTM2-11-e612-s001.docx-2-Coexpressed_Glycolytic_Genes_2
Caption: difference was observed among metabolic subtypes for the mPD‐L1med group (Figure 1C and Table **S4**)  SUPPORTING INFORMATION  Click here for additional data file

Genes (10): DHCR7 EBP FDFT1 FDPS HMGCR HMGCS1 IDI1 LBR NSDHL SQLE
Column: CTM2-11-e612-s001.docx-2-Coexpressed_Cholesterogenic_Genes
Caption: difference was observed among metabolic subtypes for the mPD‐L1med group (Figure 1C and Table **S4**)  SUPPORTING INFORMATION  Click here for additional data file

Genes (9): DHCR7 EBP FDFT1 FDPS HMGCR HMGCS1 IDI1 NSDHL SQLE
Column: CTM2-11-e612-s001.docx-2-Coexpressed_Cholesterogenic_Genes_1
Caption: difference was observed among metabolic subtypes for the mPD‐L1med group (Figure 1C and Table **S4**)  SUPPORTING INFORMATION  Click here for additional data file

Genes (8): DHCR7 EBP FDFT1 HMGCR HMGCS1 MVK NSDHL SQLE
Column: CTM2-11-e612-s001.docx-2-Coexpressed_Cholesterogenic_Genes_2
Caption: difference was observed among metabolic subtypes for the mPD‐L1med group (Figure 1C and Table **S4**)  SUPPORTING INFORMATION  Click here for additional data file

Paper: PMC8684767
